Paper: PMC10006224
Gene lists read by software from the paper's tables and supplementary files (Rummagene). Names were converted to human gene symbols, whatever the organism studied; row order is not kept.

Column: 41467_2023_36900_MOESM9_ESM.xlsx-Fig_3-
Genes (7): MAP2K2 SMC1A ORC2 NIPBL STAG2 STAG1 MAU2

Column: 41467_2023_36900_MOESM9_ESM.xlsx-Fig_S1-Unnamed_2
Genes (6): ORC2 SMC1A MAP2K2 STAG2 STAG1 MCM3

Column: 41467_2023_36900_MOESM7_ESM.xlsx-Sheet1-Unnamed_1
Caption: obtained for STAG2 KD cells8 (Supplementary Data 3). Gene Set Enrichment Analysis (GSEA) with GSEA_**4**  Supplementary Data 4
Genes (186): TSPAN31 RAB9A BTG3 CNOT4 CSNK1G3 CD46 LARP4B IGF2R KRABD5 FBXO8 UPB1 MREG RAPGEF2 FERRY3 GNS LNPEP GLS ARHGAP24 ARL8A P2RX1 CREBL2 FBXL5 RUNX3 TAX1BP1 GLI3 XIAP BBS9 RPS6KC1 DNAJC13 IFT43 TSPAN12 ATP6V1A PGM1 AKAP13 TRIP4 MAP3K5 ZNF222 IDH1 CCDC50 ROBO1 CCPG1 CHD2 SIDT1 HIPK1 HGSNAT SRI SPATA13 FNDC3A ISG15 NDEL1 CAB39L MAN2A1 TMSB10 NT5DC1 CDKN1A SPMIP4 MIA3 RUBCN LRCH3 RAB2B BRMS1L IRF9 KIAA0232 SNRPN KIAA1191 TCEAL3 PLEKHG1 SERPINI1 ZNF24 TJP2 SORT1 NPC2 YPEL5 GNPTAB PPP1R26 DYNLT1 CDC50A MIB1 CCDC186 TMEM50A CHMP5 N4BP1 PJA2 CD86 CDK17 SKAP2 SEC31A FBXW4 DHRS7 NSMCE3 GLG1 SYNE1 RHOBTB3 GLCCI1 IFIT5 PARP10 RRAGC GOLGA1 MR1 TBC1D5 ARL1 IFIH1 BBX SH3BGRL DNAJC1 HERC5 NR1D2 DCAF5 TMBIM4 BLVRA GPBP1 ARMCX6 ZFYVE26 COMMD3 UBXN4 SELENOS ATF6 CHMP2A RAB21 SQOR PPP4R3B PMAIP1 ACTR10 TDRD3 LIPA ATP10D KLF6 TSEN34 AAK1 SSH1 AZI2 DOP1A RUFY3 BST2 CROT RALGAPA1 SH3GLB1 SOCS3 KHNYN CTSO CNEP1R1 MIA2 KIFAP3 NDUFB2 LAPTM4A CHMP4A ABHD4 IFI44 FCRL5 FASTK PGM3 IL1R2 FAS FNDC3B ILDR1 SYT7 TRADD SENP6 RAB39B DELE1 SH3GL1 CSGALNACT2 SPATS2 KIF13B MFN1 NSF NFKBIZ FAM3C IKBKB PIK3R1 CETN2 ADD1 ZFAND3 RNF115 THEMIS2 MVP JADE3 NSUN3 RTF2 TM7SF3 TECPR2 DUSP22 ZNF608 ALCAM YIPF6 NEDD9

Column: 41467_2023_36900_MOESM7_ESM.xlsx-Sheet1-Unnamed_2
Caption: obtained for STAG2 KD cells8 (Supplementary Data 3). Gene Set Enrichment Analysis (GSEA) with GSEA_**4**  Supplementary Data 4
Genes (121): MATR3 GNB1L SORD FBL GAPDHS PCDHGC3 NLE1 ID3 C9orf40 SLC16A1 USP22 COPS3 L2HGDH PIF1 CDC7 STX10 ATP5IF1 POLR1G PNN PTPN18 PCGF6 ETS2 TRIP13 NIFK THOC5 GATD1 BUB3 FGD6 SNRPA MCM6 TMEM97 WDR12 PAPSS2 MRM3 TWNK CS CTNNAL1 SLC6A6 RPP25L SNRPA1 UBE2O PDCD2 WDR4 ZYG11A CXXC1 SMARCC1 AP1S2 BLM MAPK12 MAPKAPK3 RPL39L NUP98 KYAT1 ZNF695 NIPBL TOP3A MSH6 METAP2 DPH5 SLC43A1 THYN1 IMPDH2 MYBL2 FAM53B AHCY NOB1 SNX30 FGFR1 DHFR DPP7 JDP2 MCAT HMGA1 RRP1B SAPCD2 ADCY1 AKR1B1 TUFM UBL4A SLC39A3 HPDL GAR1 RFC3 MDH2 FCHO1 C1QBP CENPV TRERF1 CLN6 GSPT1 LTB PEMT DDX55 NDUFAF6 MSH2 SLCO4A1 NMB TEX10 BCAS4 RUVBL1 LYL1 CHTOP POLR2E PGM2 AMD1 EEIG1 MMP24 NFATC1 LTB4R CENPU YARS1 PRDX1 TMEM121 PDE7A ADISSP SLC25A37 TTLL12 NFATC2 TKT TRAP1 ADSL

Column: 41467_2023_36900_MOESM6_ESM.xlsx-Sheet1-Unnamed_7
Caption: Fig. 6a, b. After confirmation of a high correlation among replicates, data from control (**3**)  Supplementary Data 3
Genes (1123): FZD7 SLC16A3 CLCF1 ITGA10 SLIT2 KLF12 CDC42EP3 MAP2 FAM111B FBLN1 THBS3 EPPK1 CHST15 SOX13 B3GALNT1 TMEM91 TET3 PPP2R1B MGAT5B GRAMD1B GNG4 NAV3 AGR2 DNER DKK3 SCNN1G ALPK2 RAB15 ABCA6 TNFAIP2 GJB2 MX2 FOXQ1 C3AR1 VGLL3 ADAM19 ICAM5 PAG1 TRIM58 RHBDL2 PIK3CD EBI3 CCDC85B MYH15 KRT17 ALDH1A1 HHAT EPHB3 ARHGEF4 CNGB1 MAFB UST ZNF362 THSD1 SEL1L3 SFT2D3 TIPE3 APOBEC3F SERPINB3 HTRA1 SDR16C5 IL22RA1 C1GALT1C1 GAN HMCN1 CUL4B ARHGEF16 ACER3 COL8A1 CNTNAP1 HBEGF DMGDH SSC5D PAAF1 SYNE1 TLR5 GRAMD1C SPIRE1 SH3TC2 FBXO43 AKR1C3 ADAMTSL5 NID2 SMOC1 PAPPA2 SHROOM1 NMU SLC4A2 GM2A ST3GAL5 GALK1 AKAP12 ALOX15B PDP1 CKMT1A MMP7 BTN3A2 GNG2 FOXC2 CADM4 TAGLN3 IFI6 GSDMA PER3 APOA5 ZNF329 CPM RUNX2 GXYLT1 APOBEC3C TTC12 CHIC1 CTSH PPP2R2B ALDH3B1 ABCC2 IGF2BP3 ID2 PLAC8 SEC14L2 CAPN8 GPATCH4 FMNL3 NDE1 DBNDD1 ITGB3 MAGI1 CIB2 DNAH11 CD1D RAB3D FOS GCNT1 FUT3 PPL TMEM40 CRELD1 IGFBP4 MARCHF9 THRA ATP6V0E1 TLR6 RASEF PNLIPRP3 ACADS TJP2 ZNF407 ABAT TRIM16 CYP2S1 FAM117B ADAP1 NEDD9 KLC3 C1QTNF1 MN1 MLXIP ANO1 ADRB1 TNC BICD1 ADRA1B NMNAT2 LIG4 KLK6 IRS2 PDGFB ZNF572 CNTNAP3 RAET1E ARNT2 SH3RF3 KCNC4 SLC34A3 TLN2 CXXC5 A4GALT FAM43A C1S TM4SF1 SV2A CNTNAP2 CNTNAP3B IL1B GPRASP3 RNF224 SFXN5 IRX3 KLHL21 PAK6 KANK2 GPC4 NR1D1 STON2 SRGAP3 BDKRB1 IFITM1 PPM1J BTBD8 TNFSF10 LACTB GPX4 CRIM1 A2ML1 CSF1R HIP1 NEDD4L NIPSNAP1 ZNF488 CUX2 PCDHGB2 MARCO CNTRL PCBP3 MMP11 FAM13B ROS1 TSPAN2 MTSS1 IFITM2 APCDD1 TPM4 SULF1 ANKRD1 PTGER2 FAHD2B PPP1R16B GCLC AURKC VGLL1 SUSD2 GGT5 PPP1R3B IGSF23 IGFBP3 TNNT1 TCF7L1 TBC1D8 PHLDA1 ARHGEF40 ABCA12 PKN3 GLIPR1L2 MYL9 TNFSF14 CENATAC CITED4 DNAH2 MMP28 CD200 ARHGEF3 LRIG1 ITGB5 IKBKG ABTB3 PRKCQ ACER2 C1orf115 SORCS2 TAOK3 EHHADH RMI2 ZC3H10 PGBD5 ABCG1 IL17RC TRAM2 IRAK2 TFAP2C IVNS1ABP ARRDC3 STOM IRF7 TMCO6 SHC4 NREP CXCL3 MYH9 MTMR11 ATP6V0A4 LIMD2 FLT3LG ENTPD2 HES1 ALDH3A1 GCNT4 COX6B2 GDPD5 S1PR3 TAF13 CMKLR2 LHX6 FZD2 RASGRF1 HEY1 AIFM2 ZCWPW1 PHLDB2 REPS2 ABTB1 IZUMO4 PORCN ST6GALNAC5 RTN4R EYA4 TMEM25 C1orf116 H1-10 PINK1 FHL1 MFAP5 PTK2B PAQR8 TRIML2 GRK5 CCNJL MND1 CARHSP1 FAM120AOS FLRT3 GZMB POLR3GL SLC39A8 C1QL1 SLC1A6 CALB1 DAGLA GBP2 AFAP1L2 HOGA1 THSD4 IVL KRT6B RAB27A PPBP OSGEPL1 LFNG IFI27L1 ETS2 LY75 WDR73 OSGIN1 SIRAL1 DSCAM IDS MARCHF3 FOXE1 APOL3 SPTBN5 GPX2 LY6D CPPED1 ZNF324 SUSD4 CYYR1 CD70 IL6R ALPK1 SDC3 RIMS2 SAMD5 MPHOSPH6 WNT5B CGN PAX8 P2RX5 CCL20 CCDC15 MOB3A FGF2 KANK4 MTUS1 DUSP2 TUFT1 H2AC25 HYI DHRS1 TSPYL5 CFAP263 F3 TRIM7 DNM3 KRT34 MCEE HAGH THBD ALOX5 VSNL1 GULP1 ATP2B4 ENTPD3 SEMA5B SLC6A14 LRG1 APCDD1L CD14 CSF2 SALL1 ABCC9 MREG DDIT4 CST6 ENC1 CCBE1 BBS2 CLXN BOC KRT8 RRAD CKB SH3BGRL2 DEFB1 ALDH1A3 BBLN LIMCH1 SOX6 CRAT ZNF583 DTX2 PLEKHA7 DOCK4 G0S2 SNCAIP OTUB2 ITGB2 CCNE1 TMEM8B MAOA CBLC ZNF704 NALCN P2RX4 BCL9 CYGB RNF217 CKAP2L HPCAL1 LYST LIMK2 MMP2 BACH2 EREG SPRR1B CCDC24 RASSF5 INPP4B UBA7 FYN HSD11B1 PITPNC1 STARD5 BEST3 FGL1 RNF152 TP53I3 OPLAH SLC2A3 NRP1 GAS1 EDN1 MLPH PPP2R5B PRKCA SLC20A2 PELI1 TNFRSF10A SLAMF7 RAB31 ADAMTS1 CTSF CTSS KCTD12 DLL1 SVEP1 DLC1 RAPH1 RNF112 ACOXL PRSS12 CLYBL BNIP3L ANPEP BEX4 KCNB1 MT1F RAI14 CLEC2B BTN3A1 KCNQ3 AFF1 IL20 ZNF778 PTGS1 CYRIA B4GALNT1 RIMS3 ZNF611 GPM6B AMPH EHBP1 NDRG2 CHMP3 ARHGEF25 ZBTB7C TP53INP2 RYR2 N4BP2L1 C1R MMP16 OSR1 NPC1 LHPP POU6F1 FKBP7 GDF15 ZMIZ1 SCNN1B QPCT ZNF530 CH25H BCO2 SRGAP1 AQP3 HTR7 FNDC4 STMN3 ADAMTS6 OXTR CXADR S1PR1 GRB7 WNT9A DUSP10 SAMSN1 HSPA12A NRCAM VEGFC FOXL1 NEBL SH2D5 TNFSF15 GALNT13 PTPRH DYNLT2B NEGR1 DENND5B S100A8 CSPG4 PRODH CHD7 NQO1 GLRX ABCA1 AMPD3 ODC1 OAS2 S100A6 APBB3 IFI44L CAPG RUNX3 TRERF1 PTCHD4 C3orf52 XAF1 PADI2 PEX11B FRY KRT15 PKIB SLC7A8 HCFC1R1 PDCD1LG2 CDH24 IER5L EHD2 MMP9 ATP8B3 PLLP ECHDC3 STC1 CYP4F11 CCDC146 TNFSF9 NR4A3 MATN2 C16orf95 CCNE2 MYL5 ADARB1 EEF1A2 KLF9 TMEM61 ARHGEF6 IL11 SLC26A2 GPD2 CREB3L4 SORL1 CD9 KCNAB2 RXRG METTL25B CD22 ARC SYT7 PLXNA4 DAAM1 LPCAT4 WFDC2 SLC35F3 HDAC6 VOPP1 PSD4 STS C5orf34 ALDH6A1 OCEL1 TXNRD1 PRMT8 CELSR1 TNFRSF6B STAG1 HMGCL CERS4 CALHM2 GPR19 MARCHF4 LYPD6 SAP30 OAS1 DDI2 C12orf57 MME ELFN2 PDE9A SYT14 CAPRIN2 PRAF2 PRDM8 LTBP1 RCOR2 TEAD1 CDH8 TTC32 SPAG1 NT5M FUT8 SH3RF2 LOXL2 BHLHE41 TRIM36 PECR MIF4GD ZNF358 HMGB3 DOCK11 ADAM12 EDAR PPP1R3E RASSF4 RORA FOXC1 ZNRF1 STEAP4 EDNRA PHACTR2 CCNA1 IGFBP2 ST6GAL1 CHGB MT1X TFRC NUCB1 DEPTOR PTGES ANKRD33B ENKUR PCYOX1L SDK2 KRT86 CFAP20DC SERPINB4 ANGPTL4 HSPB8 NID1 GEM EPHA2 ARHGAP29 DAPK2 NOG HEXIM2 BCL6 SLC22A23 PLA2G2A P2RY2 MGAM IL11RA DTNA TRNP1 MXD1 NR4A2 CRYL1 A2M STAT5A MTMR2 KBTBD8 ITCH RAD51B APOBEC3B PLXND1 SP140 PEA15 IL33R ST6GALNAC2 NPR3 FAM110B FBXO27 SALL4 ME1 SERPINB13 STAG2 UNC5B ARL4A PDLIM3 HMOX1 SCEL SEMA3B GFPT2 CFH OTUD1 ATP8A2 ESPN FER MT1E CXCL14 SAA4 PAN2 CYP26B1 CEBPB SDK1 NRG1 C14orf93 THAP9 GPR141 VIM THOC6 NLRP3 CDC25B TFPI2 PIM1 KREMEN1 LITAF RAB27B WNT7A GNG11 COL13A1 PIGM SLAMF9 NME3 MAML2 ABCC5 DOK1 SSBP2 EPHB2 KDR SLCO4A1 HSD3B7 CLMP AHNAK2 PLD6 MYEOV STEAP1 TXNIP MDK COX20 HDAC5 ETV1 SRXN1 ZNF772 BCAT1 EDA2R CD74 SULT1A1 PRSS3 TRPC4 GLIPR1 ORAI3 RHCG OVOL1 PNRC1 CLDN16 LCP1 FGFBP1 TGFB2 GSTM4 MGAT4A RALGPS2 ZNF239 KLK5 ISG20 SLC7A11 LURAP1L PRKD1 APLP2 IRS1 MCL1 TRIM22 KIF27 CDKN2B FHIP1A GJA5 PPARGC1A TSC22D3 ARL14 KRT13 PRSS23 RAB26 NTSR1 MACROD1 SERPINA5 FST RHOBTB2 DLK2 RASSF10 STXBP6 ATP2C2 ARHGEF37 CSMD3 METRNL MAGED2 EPOR TFCP2L1 SLC43A1 TDRKH AKNAD1 TGM4 SLC8A1 TSPAN18 ZNF79 NUDT6 APOBEC3G HS3ST3A1 TP73 SLC12A2 CHST2 EPHA4 RLBP1 PELI2 PROS1 IL1RN CLDN4 TRIB2 UNC5C LBH DOCK8 SLC25A45 IFNGR2 NGFR MXD3 EPGN PTP4A3 ZDHHC21 SNTA1 TMC7 PALM2AKAP2 GPSM2 OSBP2 GNL3L LIPH C5 ZNF114 PTPRZ1 CASP14 NLGN2 MYO18A SULT1B1 NYAP1 SIX5 ROBO3 PHACTR3 ECM2 SLC36A1 FZD4 ZNF582 CBR3 FOXA2 VSTM2L FBXL18 LAMB1 BASP1 CA12 GRHL3 EFS ANKRD22 NTM TST CYFIP2 KCNK2 HEPHL1 RNF207 IL33 KRT6C NCDN BDNF MPZL3 DNAH17 SERPINE2 FGG TMEM187 INSC ELAPOR1 RTTN KAZALD1 EFEMP1 IGFBP7 SERPINE1 POLR3H CEBPA RTN4RL1 SERPINA1 TGM2 VWA1 PLAT SMAD3 LXN TLR2 THAP10 MFSD1 CLIP2 GAS6 SNX24 H4C8 CDC25C LMF1 LHX1 TYMP GBP4 CD274 TLE4 ZBTB47 SERINC2 PLOD2 KDELR3 GPC6 CPD SPOCD1 FAM20C FLCN PID1 APOD CHRNB1 NTN4 SDC2 KIF13B LAPTM5 CSRNP1 TNNI2 WNT7B CSGALNACT1 RCN3 CCL3 EVI2B RNASE7 FLNC BTN3A3 TOX2 TESK2 PLTP CEBPD SV2B ARSI CDH16 GABRP RAET1G HAS3 GSR COXFA4L3 GBE1 HAUS4 CCDC71L SIRT5 NCCRP1 TSC22D1 ADSS1 FBXO32 CASP1 CHRNA9 ZBTB16 FHDC1 IFITM3 DAPP1 ESRP2 SPRR2D ENDOV TRPM2 CSF1 PLCXD2 TWIST2 LAMA2 KLF13 MAP3K5 UBASH3B CXCL10 SRGN FAM114A1 KCNMB4 LDB2 ARL4D OLFM4 HES6 L1CAM SLC26A6 APLN LYPD6B ANXA1 SULT1E1 SERPINB1 NANOS1 CLIC5 FHOD3 ABCA13 NLRP10 RASA4 SMOX CPNE2 ADTRP RNF175 IFI27 ITPKA H1-0 CDKN1A AMIGO3 USP2 HOXA4 SLITRK6 SEZ6L2 DENND3 TAGLN MOK DRD2 PPP1R1C GABRA2 CLIP4 ZC3H6 SLC29A3 MALL KLC4 NPAS1 CDKN1C CHKA TOM1L2 ST8SIA4 TRIM9 MEFV SENP8 SLCO2A1 TNFRSF9 LGALS3 BMAL1 CCNG2 ARSK COBL APOC1 HPSE HTR1D KRT23 MAPK4 VIPR1 F5 BMAL2 VEGFA AADAT ABHD8 CRY1 TCHHL1 NFATC4 PPOX EPS8 CELSR2 ACSS2 ARL4C RARB ETS1 FKBP5 SLC67A1 EDN2 SIPA1L2 CXCL2 SLC38A7 CASZ1 SPP1 PRX ISM1 TRAF5 SETBP1 TBKBP1 MMP14 MACC1 TCEA2 FEZ1 MFAP2 CPNE4 PCDH1 PLCG2 ADA TMEM139 CBX7 HSD17B2 TPRG1 C1QTNF6 SLC16A14 CD68 PPARG SAA2 RASSF8 SEMA4B IL6 IL36RN KCNE1 AMZ1 ABCB9 CD99L2
